Paper: PMC8255070
Gene lists read by software from the paper's tables and supplementary files (Rummagene). Names were converted to human gene symbols, whatever the organism studied; row order is not kept.

Column: peerj-09-11681-s005.xlsx-Sheet1-Sample_name_1
Caption: Raw data of qRT-PCR  Click here for additional data file
Genes (8): C12orf57, C2, C3, C4A, C5, C6, C7, C9
